Source: Rummagene, which extracts columns of genes from supplementary tables. Genes are given as human symbols even where the study used another organism, and not in the table's order.

Genes (13): PDLIM7, FCER2, TNFRSF8, CD5, CD2, MME, CD4, RPL26, SPN, NCAM1, CD8A, CD7, PGM1
Column: amjcaserep-13-79.nxml--Unnamed_0
Caption: Immunohistochemical analysis (**Table 1**)  Immunochemical analysisB-cell markersL26CD10CD23T-cell markersCD2CD3CD4CD5CD7CD8CD43NK-cell markersCD56Granzyme BPerforinMonocytes markersPGM1Other markersCD30Fas (CD95)LMP1Bcl - 2Ki67

Paper: PMC3615940
